Gene lists read by software from the paper's tables and supplementary files (Rummagene). Names were converted to human gene symbols, whatever the organism studied; row order is not kept.

Genes (8): CD163, CHI3L1, CXCL16, GDF15, IGFBP1, PON3, SELE, TRRAP
Column: medi-100-e25936-s007.docx-0-Unnamed_0
Caption: Supplemental Digital Content

Genes (12): CCL15, CD163, CHI3L1, CPA1, CPB1, FABP4, GDF15, IGFBP7, MEPE, SELE, TNFRSF11B, TRRAP
Column: medi-100-e25936-s009.docx-0-PROTEIN
Caption: Supplemental Digital Content

Genes (10): CCL15, CD163, CHI3L1, CPA1, CPB1, CXCL16, FABP4, GDF15, SELE, TNFRSF11B
Column: medi-100-e25936.nxml--Unnamed_0
Caption: Names and acronyms of all of the 9**2**  Associations between proteins and HT, cIMT or PWVProteinsGDF15CPA1CCL15CHI3L1OPGSELEFABP4CXCL16tPACD163CPB1

Genes (10): CCL15, CD163, CHI3L1, CPA1, FABP4, GDF15, MEPE, SELE, TNFRSF11B, TRAP
Column: medi-100-e25936-s010.docx-0-Proteins
Caption: Supplemental Digital Content

Genes (10): CD163, CHI3L1, CPA1, CPB1, CXCL16, FABP4, GDF15, IGFBP7, SELE, TRRAP
Column: medi-100-e25936-s003.docx-0-Proteins
Caption: Supplemental Digital Content

Genes (12): CD163, CHI3L1, CPA1, CPB1, CXCL16, FABP4, GDF15, IGFBP7, IL1R2, MMP3, SELE, TRRAP
Column: medi-100-e25936-s002.docx-0-Unnamed_0
Caption: Supplemental Digital Content

Genes (71): ALCAM, ANPEP, AXL, AZU1, CASP3, CCL15, CCL16, CCL2, CCL24, CD163, CD93, CDH5, CHI3L1, CHIT1, CNTN1, COL1A1, CPA1, CPB1, CSTB, CTSD, CTSZ, CXCL16, DLK1, EGFR, EPHB4, FABP4, FAS, GDF15, GP6, GRN, HSPG2, ICAM2, IGFBP1, IGFBP7, IL17RA, IL1R1, IL1R2, IL6R, ITGB2, KLK6, LTBR, MB, MEPE, MMP2, MMP3, MMP9, MPO, PCSK9, PECAM1, PGLYRP1, PI3, PLAUR, PON3, PRTN3, RARRES2, RETN, SCGB3A2, SELE, SELP, SPP1, TFF3, TFPI, TIMP4, TNFRSF10C, TNFRSF11B, TNFRSF14, TNFRSF1A, TNFRSF1B, TNFSF13B, TREML2, TRRAP
Column: medi-100-e25936-s008.docx-0-; medi-100-e25936-s005.docx-0-Unnamed_0
Caption: Supplemental Digital Content

Genes (9): CD163, CHI3L1, CPA1, CXCL16, GDF15, IGFBP1, PON3, SELE, TRRAP
Column: medi-100-e25936-s006.docx-0-Unnamed_0
Caption: Supplemental Digital Content

Genes (70): ALCAM, ANPEP, AXL, AZU1, CASP3, CCL15, CCL16, CCL2, CCL24, CD163, CD93, CDH5, CHI3L1, CHIT1, CNTN1, COL1A1, CPA1, CPB1, CSTB, CTSD, CTSZ, CXCL16, DLK1, EGFR, EPHB4, FABP4, FAS, GDF15, GP6, GRN, HSPG2, ICAM2, IGFBP1, IGFBP7, IL17RA, IL1R1, IL1R2, IL6R, ITGB2, KLK6, LTBR, MB, MEPE, MMP2, MMP3, MMP9, MPO, PCSK9, PECAM1, PGLYRP1, PLAUR, PON3, PRTN3, RARRES2, RETN, SCGB3A2, SELE, SELP, SPP1, TFF3, TFPI, TIMP4, TNFRSF10C, TNFRSF11B, TNFRSF14, TNFRSF1A, TNFRSF1B, TNFSF13B, TREML2, TRRAP
Column: medi-100-e25936-s011.docx-0-Unnamed_0
Caption: Supplemental Digital Content

Paper: PMC8137024
